Gene lists read by software from the paper's tables and supplementary files (Rummagene). Names were converted to human gene symbols, whatever the organism studied; row order is not kept.

Genes (9): MPIG6B, SLCO1B1, CD36, PCSK9, TEX15, GASK1B, HAL, LRRC69, LRRC46
Column: 1600800.nxml--Gene
Caption: respectively. We identified nine genes harboring 18 LoF sites and affecting 10 metabolite levels (**Table 1**)  Ten significant gene-metabolite associations identified among African-Americans in ARIC.Decanoylcarnitine and octanoylcarnitine were identified using the single-variant test, and the remains were identified using the gene-based burden test. Gene-related human pleiotropy was obtained through OMIM (Online Mendelian Inheritance in Man) (www.ncbi.nlm.nih.gov/omim) and the NHGRI GWAS catalog (www.genome.gov/gwastudies). NA, not applicable; LDL, low-density lipoprotein; MI, myocardial infarction; 5-HETE, 5-hydroxyicosatetraenoic acid; CHD, coronary heart disease; CVD, cardiovascular disease; MCAD, medium-chain acyl-CoA dehydrogenaseCD36HALC6orf25TEX15PCSK9LRRC69SLCO1B1FAM198BLRRC46

Paper: PMC5007069
